Paper: PMC10986510
Gene lists read by software from the paper's tables and supplementary files (Rummagene). Names were converted to human gene symbols, whatever the organism studied; row order is not kept.

Column: spectrum.03393-23.nxml-TABLE_1-Gene
Genes (7): CD36, SREBF1, FAS, PNPLA2, LIPE, SCD, GAPDH
